Paper: PMC6339275
Source: Rummagene, which extracts columns of genes from supplementary tables. Genes are given as human symbols even where the study used another organism, and not in the table's order.

Column: 12911_2019_Article_743.nxml--Gene
Caption: There were 419 tests (6**5**)  Level 3 variant frequency by gene and number of testsTP53ATMCDKN2ABRCA2PTENBRCA1PIK3CATSC2KDRNF1METRB1PTCH1STK11FBXW7NF2NRASAPCTSC1KRASIDH1CDK4CSF1REGFRBRAFERBB2FGFR3FGFR1AKT1SMOMSH2CCND1KITPIK3R1RETSMARCB1CHEK2CCNE1MYCBAP1ERBB4DDR2FLT3MAP2K1ALKESR1GNA11ERBB3HRASABL1JAK2MTORMYCLNFE2L2NTRK1MAPK1ARCDK6FGFR2JAK1WT1MDM2NTRK3RAF1SRCIDH2
Genes (66): ABL1, AKT1, ALK, APC, AR, ATM, BAP1, BRAF, BRCA1, BRCA2, CCND1, CCNE1, CDK4, CDK6, CDKN2A, CHEK2, CSF1R, DDR2, EGFR, ERBB2, ERBB3, ERBB4, ESR1, FBXW7, FGFR1, FGFR2, FGFR3, FLT3, GNA11, HRAS, IDH1, IDH2, JAK1, JAK2, KDR, KIT, KRAS, MAP2K1, MAPK1, MDM2, MET, MSH2, MTOR, MYC, MYCL, NF1, NF2, NFE2L2, NRAS, NTRK1, NTRK3, PIK3CA, PIK3R1, PTCH1, PTEN, RAF1, RB1, RET, SMARCB1, SMO, SRC, STK11, TP53, TSC1, TSC2, WT1
